Paper: PMC6376479
Source: Rummagene, which extracts columns of genes from supplementary tables. Genes are given as human symbols even where the study used another organism, and not in the table's order.

Column: thnov09p0676s1.xls-Differential_proteins-Unnamed_2
Caption: Supplementary table S1  Click here for additional data file
Genes (596): A2M, AARS1, AARS2, AARSD1, ABT1, ACAA1, ACACA, ACAT1, ACE2, ACLY, ACSF3, ACSL3, ACTR10, ACTR3, ADAM10, ADK, ADPGK, ADRM1, ADSS2, AFAP1L2, AGO2, AHDC1, AHSG, AK3, AK6, AKAP8, AKAP8L, ALDH3A1, ALDH6A1, ALDOC, ALG5, ALKBH3, ALPP, AMY1A, ANK3, ANKLE2, ANKRD13A, ANKRD17, ANKRD49, ANO6, ANXA8L1, AP2A1, AP2A2, AP2M1, APIP, APLP2, APOL2, APPL1, ARCN1, ARFGAP2, ARHGEF16, ARIH2, ARMC6, ARMH3, ASCC1, ASCC2, ASNS, ATIC, ATM, ATP13A1, ATP2A2, ATP5F1A, ATP6V1B1, ATXN10, AURKB, B3GLCT, BABAM2, BAG1, BAIAP2, BAIAP2L1, BAX, BAZ2A, BCL10, BDH1, BLOC1S4, BMS1, BNC1, BPHL, BPIFA2, BRAP, BRIX1, BSG, C2CD5, C5orf15, CALB1, CALR, CANT1, CBR3, CCDC137, CCDC43, CCDC51, CCT4, CCT5, CCT6A, CCT8, CDAN1, CDC37, CDC42BPA, CDC42BPG, CDK12, CDK13, CDK9, CDKN2C, CENPB, CEP170, CEP85, CHAF1B, CLIP2, CLK3, CLPP, CLPTM1, CMTR1, CNN3, COMMD10, COPB2, COQ5, COQ8B, CP, CPNE1, CPNE8, CREB1, CROCC, CRYAA, CRYAB, CRYBA1, CRYBB2, CS, CSE1L, CSRP2, CST1, CTNNA1, CTNNB1, CUL1, CWC27, CXADR, CXorf38, DAPK2, DAPK3, DARS1, DAZAP1, DBNL, DCAF11, DCD, DCTN6, DDX1, DDX17, DDX18, DDX39B, DDX5, DDX50, DDX52, DDX56, DENND10, DHPS, DHX15, DHX35, DHX9, DICER1, DMD, DNAJA3, DOCK1, DOCK9, DPF2, DPH1, DPYSL2, DSCC1, DSP, DYNC1H1, EARS2, EDEM3, EEF1A2, EEF1G, EEF2, EFR3A, EHHADH, EIF2S3, EIF3E, EIF3G, EIF4G1, ELAC2, ELP6, EMC7, ENO3, EPCAM, EPPK1, ERBIN, EVPL, EXD2, EXOG, F3, FASN, FASTKD2, FBLIM1, FBXL12, FBXO22, FDXR, FECH, FGD4, FKBP3, FKBP9, FLOT1, FLOT2, FMNL3, FOLR1, FOXK1, FUBP3, FUCA1, FXR2, FYCO1, GAK, GAN, GCA, GCN1, GCSH, GDI2, GEMIN2, GID8, GINM1, GINS2, GIT1, GIT2, GLS, GM2A, GNAO1, GNL2, GOLGA1, GOSR1, GPD1L, GPI, GPKOW, GRB7, GSKIP, GTPBP8, H2AC21, HADHA, HARS1, HBA1, HDAC3, HEATR6, HEBP1, HELZ2, HERC2, HEXA, HEXB, HGFAC, HLA-A, HNRNPH1, HNRNPH3, HNRNPK, HNRNPL, HNRNPM, HOOK3, HPS6, HSDL2, HSP90B1, HSPA14, HSPA8, HUWE1, HYPK, IFI16, IFIT2, IFT20, ILKAP, IMP4, INPP1, INTS2, IPO13, IRAK4, IRGQ, ISCA2, ITGB4, ITM2C, JAGN1, JMJD6, KANK2, KAT7, KCTD12, KDM1A, KDM2A, KIF1B, KIF21A, KIF2C, KMT2A, KRAS, L3HYPDH, LACTB, LAPTM4A, LARP7, LCP1, LDAH, LGALS3BP, LPCAT2, LRRC1, LRRFIP2, LRSAM1, LTA4H, LTF, LYRM2, M6PR, MAGEA4, MAGED2, MAP1LC3B, MAP2K3, MAP2K7, MAP7, MAPKAPK3, MCM2, MCM3, MCM7, MED21, METTL14, METTL26, METTL9, MGST3, MIA3, MID1, MISP, MLKL, MOB2, MON1B, MPP1, MRI1, MRM3, MROH1, MRPS17, MRPS18B, MSLN, MSMO1, MTDH, MTMR10, MTMR2, MVB12A, MX1, MYH14, MYH9, NAA16, NAE1, NAP1L1, NAP1L4, NARS1, NBAS, NCAPD3, NCOR2, NDUFB3, NDUFS1, NDUFS2, NDUFS8, NEK9, NEU1, NFATC2IP, NFIC, NFKB1, NIBAN2, NIPBL, NME3, NOL7, NOP9, NPC1, NRF1, NSDHL, NT5C2, NTAN1, NUCLEOLIN, NUDT16, NUF2, NUMA1, NUP210, NUP50, NUP58, OAS2, OAT, OCLN, OLA1, OSBPL8, OTULIN, OXNAD1, P4HB, PA2G4, PACSIN3, PAICS, PAK2, PARP1, PBXIP1, PCCB, PCSK9, PCYT1A, PDCD6IP, PDE6D, PDIA4, PDIA6, PDLIM7, PDRG1, PEX11B, PFKFB2, PGD, PGM2L1, PGM3, PHACTR4, PHAX, PHGDH, PHLDB1, PI4KA, PIP, PLA2G4A, PLCD3, PLEKHA6, PLOD3, PLPP2, PLS3, PLXNA2, PMPCA, PMPCB, PMS2, POLDIP3, POLR2E, PPM1A, PPP1CB, PPP2R5A, PPP4R1, PPP6R1, PRKACB, PRKAR1A, PRKCD, PRKCSH, PRMT9, PSAP, PSMC2, PSMC4, PSMD11, PSMD2, PSPH, PTBP1, PTGFRN, PTGS2, PUM2, QRSL1, RAB19, RAB33B, RAB43, RAB6B, RABGEF1, RAP1GDS1, RASAL2, RBBP5, RBBP7, RBM22, RBM33, RBMX, RCC1L, RHOF, RINT1, RIOK1, RNF20, RNGTT, RO60, ROGDI, RPA1, RPIA, RPL18, RPL3, RPL4, RPL7, RPN1, RPRD1A, RPS6KA5, RPSA, RRM1, RRP8, RTCB, RTL8C, RTN4, RUFY2, S100P, SCAF11, SCRN1, SCRN3, SDF4, SERBP1, SH3BP4, SHMT2, SLC16A1, SLC16A3, SLC25A22, SLC25A51, SLC27A2, SLC44A1, SLC4A7, SLC6A6, SLFN11, SNRPD1, SNX17, SNX2, SNX4, SOX15, SPAST, SPATA20, SPG21, SPINT2, SPTBN2, SQSTM1, SRGAP3, SRSF10, SSB, SSRP1, STAMBP, STEAP3, STIM1, STK11IP, STK24, STK26, STK38L, STK4, STRN3, STT3A, STUB1, STX8, STXBP2, SUGP1, SYF2, TAB1, TARBP1, TARDBP, TARS1, TBC1D15, TBC1D8, TBL1XR1, TCEAL3, TDRKH, TFCP2, TFIP11, TGFBI, THADA, THEM6, THG1L, TIA1, TKT, TLE5, TM9SF2, TMED1, TMEM165, TMPO, TNFRSF21, TNS3, TOM1L2, TOMM40, TOR1AIP1, TRAF2, TRAPPC2L, TRPC4AP, TRUB1, TTC19, TTC27, TTC7A, TTF2, TUBA1C, TUBA4A, TUBB, TUBB6, TUBGCP2, TUBGCP4, UBA2, UBE2L6, UBTD2, UGGT2, UMPS, UQCC2, USP22, USP40, USP5, UTP14A, VARS1, VARS2, VASP, VCP, VIM, VIRMA, VMA12, VPS28, WARS1, WDR1, WDR77, WIPI2, WLS, XPC, XPNPEP3, XPO4, XPO6, XXYLT1, YTHDF3, ZCCHC8, ZG16B, ZGPAT, ZKSCAN1, ZMYM3, ZYX, ZZEF1
